Source: Rummagene, which extracts columns of genes from supplementary tables. Genes are given as human symbols even where the study used another organism, and not in the table's order.

Genes (201): ACER3 ACOX3 ACSL5 ACTC1 ACVR1C ACVRL1 ADAMTS13 ADCY7 ADGRE3 ADGRL4 AKT3 ALG14 ANO2 AR ARF6 ARHGAP20 ARHGAP27 ARHGAP44 ARHGEF12 ARHGEF2 ARPP19 ASIC4 ATF1 ATP12A ATP13A1 ATP2A1 ATP2B3 ATP6V1B2 ATP7B ATXN1 B4GALT1 BBOX1 BCL9L BLMH BMP2K BNC2 BRCA1 BRD4 CACHD1 CACNB1 CACNG2 CALD1 CAMK2A CAMK2B CAMK2N1 CASR CATSPER3 CAV2 CBX2 CC2D1B CCNB1 CCND3 CD3E CDADC1 CDC7 CDK10 CDKL4 CHRNA2 CHRNA3 CHRNE CLOCK CLPX CNGA1 CNOT6 CPNE5 CPO CREB3L2 CREBRF CRYM CTBP2 CTNNB1 CXCL13 CXCL16 CXCL9 DAW1 DDX43 DHX9 DIAPH2 DLX2 DNAJA1 DOCK5 DOCK8 DPF2 EML1 EMP2 ERBB4 EREG ESRRA ETS1 ETV1 FBXO42 FGD1 FH FIZ1 FOXP3 FRA10AC1 FZD1 GALNT1 GALNT17 GGA3 GJB6 GLP1R GLUL GRIK3 GRIN2B GSK3B HAUS8 HCN1 HDAC8 HELZ2 HERC5 HHAT HM13 HOXA2 HPSE2 HTR2A IMPG2 INPP5A INSR IREB2 ITGAV ITIH5 KAT14 KCNB1 KCNG2 KCNJ1 KCNJ15 KCNJ4 KCNK12 L3MBTL3 LAMA5 LETM1 LIG1 LPIN3 MAP3K7 MTF2 MTMR3 MUL1 NCF4 NENF NMUR1 NMUR2 NTRK2 OPTN OTUD6B P2RX4 PAN2 PANK3 PCP4 PCSK6 PDGFC PEPD PGAM2 PLSCR1 PPM1L PPP1R16B PRKAG2 PRMT5 PROX1 PTPRR PXDN RECQL5 RIMS1 RNF125 RPTOR RYR2 SAMHD1 SFPQ SLC12A5 SLC12A7 SLC12A9 SLC18A2 SLC1A2 SLC24A5 SLC25A41 SLC26A3 SLC45A1 SLC5A1 SLC5A2 SMARCD3 SMPDL3B SPN SUFU SUPV3L1 SYK SYT6 SYT9 TBL1XR1 TGDS TGFBR2 TMC2 TXNRD3 UBLCP1 UBXN2A ULK1 UROC1 USP32 USP43 USP47 VAX1 YY1
Column: 12864_2024_10508_MOESM4_ESM.xlsx-Sheet1-Unnamed_57

Genes (199): ACLY ACOXL ACSL6 ACTN2 ACVR2A ADAMTS14 ADCK1 ADCY8 ADGRL4 ADGRV1 AKT2 ALG13 ALG2 ANXA2 ARF6 ARFGAP3 ARHGAP21 ARHGAP28 ARHGAP9 ARHGEF25 ARL1 ARRB1 ASIC5 ATF3 ATP13A1 ATP13A3 ATP2A3 ATP2B4 ATP6V1C1 AUNIP B4GALT7 BCKDHB BCOR BEST1 BMP1 BPTF BRD4 BRD7 CACNA1A CACNB2 CACNG3 CAMK2B CAMK2D CAMSAP2 CASP3 CBL CBX4 CCAR1 CCDC51 CCDC66 CCNB3 CCNK CDC42 CDK1 CDK12 CFAP53 CHEK1 CHRNA3 CHRNB2 CLCN2 CNGA2 CNOT6L COG5 CPNE8 CPQ CREB3L3 CRX CTCF CTDSP1 CTSH CXCL14 CXCL2 CXXC5 DDB1 DDX3X DDX47 DIAPH3 DLX2 DLX3 DNMT3A DOCK9 DPF3 DPP4 ELMOD1 EML4 EREG ESAM ETAA1 ETV1 ETV2 FBXW7 FMNL1 FNTA FZD7 G6PC3 GABARAPL1 GAD1 GALNT10 GALNT18 GLP2R GLYATL3 GOLGA5 GPR183 GRIK4 GRIN3A GSN HCN2 HDAC6 HDAC9 HERC6 HOXB13 HRG HSPA5 HTR2C IFIH1 INPP5B IPO5 ITGB3 ITIH2 ITPRIP KAT2A KAT6A KCNB2 KCNG3 KCNJ16 KCNJ2 KCNJ5 KCNK13 KHDRBS3 LAMB1 LEF1 LIG3 LYN MAK MARK1 MFSD2A MTMR4 MYCBP2 NANOG NMUR2 NODAL NPBWR1 OGT OTUD7A P2RX5 PABPC1 PARK7 PDCD5 PDGFD PDXK PGM2 PHKA1 PLD3 PM20D2 PPP1CC PPP1R3A PRPF6 PTPN12 PTPRS RFC1 RGCC RIMS2 RNF20 RYR3 SCARA3 SIK1 SLC12A6 SLC12A8 SLC13A1 SLC1A1 SLC1A3 SLC22A6 SLC25A1 SLC25A5 SLC26A4 SLC45A2 SLC5A3 SLC5A4 SMARCAL1 SPDYA ST13 STAT1 SYT7 SYTL2 TARBP2 TBL1XR1 TDP1 TERT TGFBR3 THRAP3 TMCO1 UBXN7 UROS USP34 USP44 USP48 VAX2 XDH ZBTB7A
Column: 12864_2024_10508_MOESM4_ESM.xlsx-Sheet1-Unnamed_58

Genes (198): ACAD11 ACMSD ACSL1 ACTC1 ACTR3 ACVR2B ADAMTS15 ADCY1 ADGRV1 ADH4 ADK ALG5 ALPK1 ANXA4 APEX1 ARFGEF1 ARHGAP1 ARHGAP22 ARHGAP29 ARHGEF26 ARRB1 ARRB2 ASAP1 ATF4 ATG2B ATP13A3 ATP13A4 ATP2B1 ATP2C1 ATP6V1C2 BACH1 BBOX1 BCO1 BCORL1 BEST3 BRCA1 BRD7 BSX C1QTNF1 CACNA1C CACNB4 CACNG4 CAMK2D CAMK2G CAMSAP3 CAPN11 CAST CBLB CBX8 CCND1 CCNY CD247 CDC5L CDK10 CDK13 CFTR CHORDC1 CHRNB2 CHUK CLCN3 CNGA3 CNOT8 CPNE9 CPXM2 CREB1 CREB5 CSRNP1 CTCFL CXCL16 CXCL8 DACT1 DDX20 DDX49 DDX54 DLX3 DLX4 DMD DRAP1 DRD4 DTX3L DUSP18 ECT2L EDA ELMOD2 EML5 ESM1 ETAA1 ETV2 ETV4 FAM20A FEM1A FMNL2 FRS2 GAD2 GAL GALNT11 GALNT2 GAS2L1 GDE1 GIPR GLTPD2 GNPNAT1 GRIN2A HACE1 HCLS1 HCN1 HCN3 HERC2 HINT1 HOOK3 HOXB8 HSD17B12 HSPA8 HTR3A HUWE1 IGHMBP2 INPP5D ITGA2 ITGB4 KAT2B KAT7 KCNC1 KCNG4 KCNJ2 KCNJ6 KCNK2 KCNQ1 KHNYN LAMB2 LAYN MAML1 MAP4K1 MARK2 MCM3 MELK MFSD2B MTMR9 MYLIP NCAPD3 NHERF4 NPBWR1 NPFFR1 NRG1 OSBP OTULIN P2RX6 PDGFRA PDZD11 PGM2L1 PHKA2 PHYH PLA2G2D PNPT1 PPP1R3B PPP2CA PRCP PTCD3 PTPN6 PTPRT RFC2 RIMS3 RNF14 RNF34 RPTOR S100G SEC61A1 SIRT2 SLC12A7 SLC12A9 SLC13A2 SLC1A4 SLC1A6 SLC22A8 SLC25A12 SLC26A1 SLC26A5 SLC45A3 SLC5A5 SLC6A9 SMC2 SPON1 SPRY2 STIP1 STK36 SYT8 TCF4 THAP7 TIE1 TLN2 TMEM37 TOX3 UBXN8 USP35 USP45 USP49 WBP2 XRCC6 ZC3H3
Column: 12864_2024_10508_MOESM4_ESM.xlsx-Sheet1-Unnamed_59

Genes (195): ACADM ACO1 ACSL5 ACTR3 ACVR1 ACVRL1 ADAMTS16 ADCY2 ADH4 ADHFE1 AFG1L ALAD ALG6 ALPK2 ANXA6 ARFGEF2 ARHGAP23 ARHGAP30 ARHGAP44 ARHGEF28 ARTN ASAP1 ATF6 ATG2B ATP10A ATP13A4 ATP13A5 ATP2B2 ATP2C2 ATP6V1D BACH2 BCO2 BEND6 BEST4 BLM BRD4 BSX CACNA1D CACNG1 CACNG5 CAMK2G CAMK4 CAP1 CAPN12 CARF CAV1 CCBE1 CCND2 CCNYL1 CD4 CDK12 CDK14 CDK5RAP2 CHD8 CHRNA1 CHURC1 CIT CLCN4 CMKLR2 CNGB1 CNP CPAP CPZ CREB3L1 CREBRF CSRNP3 CTNNB1 CXCL2 CXCL9 DAB2IP DCAF13 DDX50 DET1 DLX4 DMRT1 DMTN DYRK1A E4F1 EDN1 EEF1B2 ELMOD3 EML6 ETV4 ETV5 EZR FAM20A FEM1B FMNL3 FRS3 GABRA5 GADL1 GALNT12 GALNT3 GATA2 GCN1 GDPD2 GDPD3 GHRH GPAM GRIN2B HACL2 HCN2 HCN4 HIF1A HINT3 HIP1 HPS4 HSPA9 HTR3B IKZF5 INO80 INPP5F IRF2BPL ITM2A JAKMIP1 KAT5 KAZALD1 KCNC2 KCNH1 KCNJ3 KCNJ8 KCNK3 KHSRP KIF16B KNG1 LCAT LCK LCP1 LIPG MAML2 MAPK12 MAST1 MCM4 MECOM MERTK MTTP MVP NCAPG2 NCCRP1 NHERF4 NPFFR1 NPFFR2 NRG2 OSBPL5 P2RX7 PDGFRB PGM5 PGPEP1L PHKB PHYKPL POLE POLG POSTN PPP1R3C PPP2CB PRSS16 PTPRU PYM1 RFC3 RIGI RIMS4 RNF6 SH3BP2 SHC1 SKOR2 SLC12A8 SLC13A1 SLC13A3 SLC1A7 SLC24A1 SLC25A10 SLC25A13 SLC26A1 SLC26A6 SLC45A4 SLC5A6 SMC5 SOAT2 SPDYA STAP1 SUZ12 SYT9 TCF7L1 TECTB TOMM34 TPCN1 TRPV1 TSC1 TYRO3 UCHL1 USP36 USP46 USP50 ZMIZ1 ZNF276
Column: 12864_2024_10508_MOESM4_ESM.xlsx-Sheet1-Unnamed_60

Genes (191): ACADVL ACO2 ACSL6 ACTN4 ACVR1 ACVR1B ACVR1C ADAMTS1 ADAMTS17 ADCY3 ADHFE1 ADI1 AGAP1 AK1 ALG8 ALPK3 AOC1 ARFGEF3 ARHGAP24 ARHGAP31 ARHGDIB ARHGEF3 ASAP2 ASIP ATIC ATP10B ATP13A5 ATP1A1 ATP2B3 ATP4A ATP6V1E2 BAHD1 BDH1 BHLHA9 BLVRA BRD7 BSND CACNA1E CACNB2 CACNG2 CAMK4 CAMKK1 CAMTA2 CAP2 CAPN13 CASZ1 CATSPER1 CCDC47 CCDC88C CCND3 CD226 CDA CDK13 CDK15 CDK9 CEP250 CHRNA10 CIZ1 CLCN5 CLK1 CNGB3 CPNE9 CREB3L2 CREBZF CTCF CXCL8 CYP1A2 DAPP1 DDX1 DDX20 DDX52 DHX58 DISC1 DMRT1 DMRT3 DNPEP DPP4 DST DYRK1B EDN2 EGF EIF4E ENKD1 ETV5 ETV6 EVI5 F11R FMR1 FNBP1L GALNT13 GALNT4 GAS6 GATA3 GCN1 GDPD5 GGACT GHRL GPAT2 GPR149 GRIK5 GRIN3A HCN4 HDGFL2 HIP1R HM13 HTR3A HTR6 IKBKE IMPG1 INPP5K INSM1 IPO11 ITCH ITM2B JAKMIP2 KAT6B KCNC3 KCNH2 KCNJ4 KCNJ9 KCNK5 KDR LACC1 LANCL2 LARP1 LGALS12 LIPH LMTK2 LPCAT4 MAML3 MAPK14 MAST2 MCM2 MCM6 MET NEDD4 NEK2 NPC1 NPFFR2 NPSR1 NTF3 NTMT2 OPTN OSBPL8 PDE1B PEX16 PEX5L PHKG2 PIBF1 PIN4 PLOD1 PPP1R3E PPP2R5A PRELP PRKN PTPRZ1 RACK1 RAD1 RCE1 RFC4 RXRA S100A10 SCRN1 SLC12A9 SLC15A1 SLC18A1 SLC23A1 SLC24A2 SLC25A11 SLC25A14 SLC26A3 SLC26A7 SLC46A1 SLC5A7 SMC6 SMG5 SPRY2 STK11 TCF7L2 TERT THBS1 TMED10 TPCN2 TPR TTR UBASH3B UCHL3 USP37 USP47 USP51 VPS25
Column: 12864_2024_10508_MOESM4_ESM.xlsx-Sheet1-Unnamed_61

Genes (196): ACOX1 ACTC1 ACVR1C ACVR2A ADAMTS15 ADAMTS18 ADCY4 ADI1 ADNP AGAP3 AK2 ALG9 AMFR AOX1 APEX1 ARHGAP1 ARHGAP25 ARHGAP32 ARHGEF16 ARHGEF33 ASXL1 ATOH1 ATP10D ATP1A1 ATP1A2 ATP2A3 ATP2B4 ATP6V1F ATP7A BANF2 BDH2 BHLHE22 BMI1 BSX CACHD1 CACNA1F CACNG3 CAMKK1 CAMKK2 CAMSAP2 CAPN14 CAPN3 CARF CATSPER3 CC2D1B CCNK CD109 CD247 CD248 CDADC1 CDK14 CDK16 CDX4 CEP68 CHRNA5 CLCN6 CLK2 CLPX CNR1 CPPED1 CREB3L3 CREM CTCFL CXCL9 D2HGDH DDX11 DDX53 DDX54 DENND1A DHX9 DLG1 DMRT3 DMRTA1 DPEP1 DSTN EDA EFEMP1 EFNA5 EID1 EIF2B1 ENO2 EP300 ETV6 EZR FAP FEZF1 FRMD4A GALNT14 GALNT5 GAPVD1 GARNL3 GATA4 GFRAL GGCT GHRL GIP GPAT3 GPCPD1 GPR171 GPRC5A GRIN2C HCN1 HSPA5 HTR3A HTR3B HTR7 IKBKG IMPG2 ING3 INSM2 IPO5 IPO7 IQGAP2 ITM2C ITSN1 JAKMIP3 KAT8 KCNC4 KCNH3 KCNJ5 KCNK1 KCNK6 KL LAPTM4B LARP4 LHPP LIPI LRRC2 MADCAM1 MAST3 MBTD1 MCM3 MCM8 MED12 METTL13 MIER1 MUSK NAT10 NEDD4L NFATC2 NPC1L1 NPR1 NPY1R OGN OTUD7A PDE4A PFKM PHLDA1 PIM1 PKD2 PLCB1 PLOD2 PMM1 PPP1R3F PPP2R5D PSAP PSEN1 PTCH1 RBM3 REXO1 RFC5 SCN10A SCPEP1 SENP1 SIRT1 SLC15A2 SLC18A1 SLC18A2 SLC23A2 SLC24A3 SLC25A15 SLC26A3 SLC26A4 SLC26A8 SLC35D3 SLC4A10 SLC5A8 SMYD4 SSBP1 STAP1 STRADA THAP7 TMED9 TNS2 TRPA1 TRPC4 TSC1 TWF1 UCN2 UEVLD UMOD URI1 USP38 USP48 USP53 YWHAQ
Column: 12864_2024_10508_MOESM4_ESM.xlsx-Sheet1-Unnamed_62

Genes (192): ACOX2 ACTR3 ACVR2A ACVR2B ADAMTS19 ADAMTS5 ADCY5 ADNP ADO AK1 AK3 ALKBH8 AMHR2 APAF1 ARHGAP10 ARHGAP26 ARHGAP42 ARHGEF2 ARHGEF37 ASXL2 ATOH8 ATP11B ATP1A2 ATP2A1 ATP2C1 ATP6V1G3 ATP7B AXL AZIN1 BANP BHLHE40 BLVRA BMP1 CACNA1A CACNA1I CACNG4 CALCOCO1 CAMKK2 CAMSAP3 CAPN15 CAPN6 CASK CASZ1 CCAR1 CCDC51 CCNY CD28 CD93 CDH13 CDK15 CDK18 CDKN1C CEBPA CFTR CHRNA6 CLCN7 CPA2 CPNE3 CPSF3 CREB5 CRX CUX1 DAO DDX54 DGKA DHX9 DKK1 DLGAP1 DMRTA1 DMRTA2 DNA2 DRC4 ECE1 EDN1 EGF EGFR EIF2B2 ENO1 EPAS1 EPHA8 FBLN1 FEZF1 FLI1 FOXC2 FSCN1 GALNT15 GALNT7 GATA6 GATD1 GDI2 GGCX GNA13 GPAT4 GPLD1 GPR19 GPRC5A GPRC5C GRIN3B GRM1 HCN2 HSPA8 HTR3B HVCN1 HYAL2 ING5 IPO8 IRF8 JADE2 JAK1 JMY KCND1 KCNH5 KCNJ6 KCNK10 KCNK9 KDELR2 KLB KMT5B LARP4B LASP1 LCLAT1 LDLRAP1 MCM2 MCM4 MCM9 ME1 MED12L METTL14 MFGE8 MTHFD1 NALF2 NAT9 NEURL1 NPC2 NPR2 NPTXR NPY2R NRP1 OSGIN2 PDE4C PDP2 PHB1 PHF19 PHLDA2 PLCB3 PLK1 PLPBP PMM2 PPP1R3G PPP3CA PSPN PTN PZP RNF135 RSF1 RYR1 SACK1D SCN3B SCRN1 SENP2 SLC15A4 SLC18A2 SLC1A1 SLC24A1 SLC24A4 SLC25A3 SLC26A4 SLC26A5 SLC27A2 SLC30A9 SLC35E1 SLC4A5 SLC5A9 SMURF2 SP2 SSBP2 STK11 STRADB THRB TPCN1 TRPC1 TSC2 UBASH3B UMODL1 USB1 USP13 USP39 USP49 USP54 VAV1 VIL1 ZWINT
Column: 12864_2024_10508_MOESM4_ESM.xlsx-Sheet1-Unnamed_63

Genes (190): ACOX3 ACVR1 ACVR2B ACVRL1 ADAMTS2 ADCK1 ADCY7 ADO ADPRH AK2 AK4 ALPK1 AMZ1 APBA2 ARHGAP12 ARHGAP27 ARHGAP44 ARHGEF38 ARHGEF7 ASXL3 ATP11C ATP2A1 ATP2A3 ATP2C2 ATP6V1H ATP8A1 BAD BARHL1 BHLHE41 BRAP CACNA1C CACNA1S CACNG5 CAMTA2 CAPN2 CAPZA1 CARMIL1 CASK CAT CC2D1B CCNB1 CCNYL1 CD4 CDC25B CDC45 CDH1 CDH10 CDK16 CDK19 CDKN2B CEBPB CENPF CFAP36 CHEK1 CHP1 CHRNA7 CLCNKA CPA4 CREBRF CSNK1A1 CSRNP1 CTDP1 CUX2 DDO DDX55 DKK2 DLGAP2 DLX1 DMAP1 DMRTA2 DMRTB1 DNAH14 DYSF ECEL1 EDN2 EIF2B3 ENAH EP300 EPGN ESR1 FBN1 FES FLI1 FOS FSCN3 GABRA1 GALNT16 GALNT8 GATA1 GBX2 GGA1 GIT1 GLDC GNA14 GPR37 GPRC5C GREM1 GTF2B HACD4 HCN3 HDDC2 HSPA9 IPO9 IRX1 ITGAV ITPR1 JUN KATNA1 KCMF1 KCND2 KCNH6 KCNJ8 KCNK12 KCNMA1 KDELR3 KDM4A KHDRBS1 LANCL1 LARP6 LCP1 LPL MCM6 MED14 METTL15 METTL4 MLLT1 MORC2 MTHFD2 MYH9 NEURL1B NPR3 NPY5R NRP2 OSBP P2RX2 PDE6B PDGFA PHACTR1 PHF2 PHLDA3 PICK1 PPIA PPM1D PPP1R9B PPP3CA PPP3CB PRKD2 PSAT1 PTPRJ PTPRS RET RIOK3 RUVBL1 RYR2 SAT2 SBDS SCN4B SENP5 SLC17A8 SLC19A1 SLC1A4 SLC24A2 SLC24A5 SLC25A4 SLC26A5 SLC26A6 SLC29A4 SLC32A1 SLC35E2B SLC4A7 SLC6A1 SMAD3 SNW1 SPI1 SSBP3 STRADA STX16 TAL1 TRPC3 TSNARE1 TTC4 USP16 USP4 USP50 USP7 VAV2 VILL XRN1 ZBTB16 ZP2
Column: 12864_2024_10508_MOESM4_ESM.xlsx-Sheet1-Unnamed_64

Genes (187): ACOXL ACVR1C ACVRL1 ADAMTS20 ADAP1 ADCY1 ADCY8 ADPRH ADPRM AK3 AK5 ALPK2 AMZ2 APIP ARHGAP15 ARHGAP28 ARHGAP5 ARHGEF39 ARIH1 ATP12A ATP2A3 ATP2B1 ATP4A ATP7A ATP8B1 AVP AXIN1 BAIAP2L2 BARHL2 BCAS3 BRCA1 CACNA1D CACNA2D1 CALHM3 CAPN3 CAPZA2 CARF CAV1 CBR1 CCAR1 CCNB1 CCND1 CD226 CDC42 CDC5L CDH11 CDHR5 CDK18 CDK20 CDKN2C CEBPD CER1 CHMP1A CHMP6 CHRNA9 CLIC4 CNGA2 CPA6 CRX CSNK1D CSRNP3 CTDSP2 DACH1 DDX56 DKK3 DLGAP4 DLX2 DMRTB1 DMTF1 DNAAF4 DNAH6 DUS1L DUSP12 EEA1 EFNA5 EIF2B4 EIF3F EPB41 EPHA7 ETS1 FERMT1 FEZ1 FOS FOSL2 FUS GABRA2 GALNT17 GALNT9 GGA3 GIT2 GMDS GNA15 GPR37L1 GREM1 GRIP1 GSKIP GTF3C4 HCN4 HDHD2 HMGN4 IKBKE IQGAP1 IRX2 ITPR1 ITPR2 KATNAL1 KCND3 KCNH2 KCNH7 KCNJ9 KCNK13 KCNN3 KCTD10 KPNA1 LIN28A LIPG LPIN1 LRRC32 LRTM1 MCM8 MED16 METTL21A MGME1 MLLT10 MSH2 NAAA NEURL2 NPNT NPSR1 NTHL1 NTRK1 NTSR1 OSBPL10 PDE6G PDGFC PHACTR3 PHF1 PHF20L1 PICALM PPIB PPM1E PPP2CA PPP3CB PPP3CC PRKD3 PYGL RIPK2 RNF41 RSPO1 RYR3 SCN5A SEC61A1 SENP6 SHPRH SLC18A1 SLC1A1 SLC22A11 SLC24A3 SLC25A5 SLC26A6 SLC26A7 SLC32A1 SLC35E4 SLC36A1 SLC4A8 SLC6A11 SLC8A1 SMARCA4 SOSTDC1 SSBP4 STRADB STUB1 SUDS3 TAF10 TCL1A TPP2 TRPC4 TXLNA UNC45B USP25 USP40 USP51 USP8 WDR45 YES1 ZBTB49 ZP3
Column: 12864_2024_10508_MOESM4_ESM.xlsx-Sheet1-Unnamed_65

Genes (190): ACP7 ACVR2A ADAMTS3 ADAP2 ADCK1 ADCY2 ADH4 ADK ADPRM AEBP1 AK4 AK6 ALPK3 ANKIB1 APLP2 ARHGAP18 ARHGAP29 ARHGAP6 ARHGEF4 ARRB1 ATP13A1 ATP2B1 ATP2B2 ATP7A ATP7B ATP8B2 BABAM2 BARD1 BARX1 BCAS3 BCR BRD4 CACNA1E CACNA2D2 CAPN5 CAPZB CASZ1 CATSPER1 CAV3 CBR3 CCND1 CCND3 CD247 CDC45 CDC6 CDH12 CDH2 CDK19 CDK5 CEBPG CFTR CHD8 CHKA CHMP2B CHRNB3 CLIC5 CNNM2 CPB1 CRY1 CSNK1G1 CTCF CTDSPL DACH2 DKK4 DLX3 DMTF1 DNAJA1 DNMT3A DOK2 DUS3L DUSP18 EGF EIF2B5 EIF3H EIF4A2 ENTHD1 EPB41L1 EPO ERCC2 ETS2 EWSR1 FERMT2 FHDC1 FOSL2 FOXC1 GAB1 GABRA3 GALNT18 GALNTL6 GNAI1 GNAQ GNB1 GOT1 GPRASP2 GSC GSKIP HAT1 HSF1 IKBKG ILKAP IQGAP2 IRX3 ITGAV ITPR2 KATNAL2 KCNE1 KCNE2 KCNH8 KCNK1 KCNK15 KCNQ1 KCTD13 KPNA3 LAPTM4B LIPH LPIN2 LTBP1 LTF MACROH2A1 MAP1S MCM9 MED17 METTL21C MLH1 MLLT3 MSH6 NADSYN1 NEURL3 NPY1R NRG1 NRTN NTRK2 NTSR2 OSBPL1A PDGFD PHACTR4 PHF8 PIRT PLCD1 PPIC PPM1F PPP3CC PPP3R1 PPP6R2 PRDX3 PXK RAG2 RBP1 RIGI RNF139 RSPO2 SCNN1A SDCBP SEC61B SENP7 SLC18A2 SLC1A2 SLC24A4 SLC25A14 SLC26A1 SLC26A7 SLC26A8 SLC36A1 SLC36A2 SLC38A3 SLC5A12 SLC5A3 SLC6A12 SLC8A2 SMARCA1 SMARCD3 STN1 TAB1 TCF21 TCL1B TGFBR3L TRHDE TRPC5 TXLNG USP15 USP19 USP22 USP43 USP53 USP9X USPL1 WIPI1 YWHAB ZBTB7A ZPLD1
Column: 12864_2024_10508_MOESM4_ESM.xlsx-Sheet1-Unnamed_66

Genes (185): ACSL1 ACVR2B ADAMTS5 ADCK1 ADCY1 ADCY3 ADK ADRA2A AFG1L AFM AK5 AK7 AMELX AMFR ANPEP APOA1 ARHGAP19 ARHGAP30 ARHGAP8 ARHGEF5 ARRB2 ATP13A3 ATP2B2 ATP2B3 ATP7B ATP8B3 BAMBI BARX2 BCL2 BIN1 BMI1 BRD7 CA10 CACNA1F CACNA2D3 CAPN6 CATSPER3 CAV3 CBR4 CBX5 CC2D1B CCND3 CCNK CD28 CDC5L CDH13 CDH17 CDH5 CDK20 CDK5RAP2 CDK6 CHD2 CHMP1A CHRNE CIT CLIC6 CNNM4 CPB2 CSNK1G2 CTCF CTCFL CTDSPL2 DBX1 DDX59 DMRT1 DNMT3A DPP4 DTL DUS2 ELMO1 EPB41 EPB41L2 EPGN ERAP1 ERCC3 EREG ERO1B EZH2 FAF1 FERMT3 FMN1 FOXC1 FOXD1 GAB2 GABRA4 GALNT2 GANC GJA1 GNAI3 GNB2 GNB5 GSAP GSK3B GUCY1A2 HBEGF HGSNAT IMPA1 IQGAP3 ITCH ITPR1 JDP2 KATNBL1 KCNA1 KCNE2 KCNH2 KCNIP2 KCNJ1 KCNK10 KCNK2 KCNQ3 KLHL13 KPNA4 LAPTM5 LEMD2 LIPI LPIN3 LRPPRC LYVE1 MACROH2A1 MARCKS MED24 METTL22 MORC3 MOV10 MPG MTG2 NDST2 NFX1 NGFR NHERF1 NPY2R NTRK3 OPRK1 OSBPL3 PGF PGP PHIP PHYHIP PIK3R1 PLA2G4A PLCD3 PLPP3 PPID PPM1G PPP6C PPP6R3 PRRC2C RBP4 RIT1 RRP8 RSPO3 SCNN1B SEC61G SELENOS SENP8 SLC19A1 SLC1A4 SLC24A5 SLC26A1 SLC26A8 SLC2A1 SLC36A2 SLC36A3 SLC4A11 SLC5A2 SLC6A13 SLC8A3 SMARCA4 SMARCE1 SRC SUB1 TAL1 TGDS TGFA THAP7 TRPC6 UNC13B USP44 USP54 VASH1 VCPIP1 VPS36 WIPI2 YWHAZ ZBTB8A
Column: 12864_2024_10508_MOESM4_ESM.xlsx-Sheet1-Unnamed_67

Genes (184): ACSL5 ACVRL1 ADAMTS6 ADCY1 ADCY2 ADCY4 ADRB2 AFG1L AGAP1 AK1 AK6 AKT3 AMHR2 APAF1 APOA2 APOA4 ARHGAP20 ARHGAP31 ARHGAP9 ARHGEF6 ARRDC5 ATP13A2 ATP13A4 ATP2B3 ATP2B4 ATP8A1 ATP8B4 BANK1 BASP1 BCL2A1 BMP2 BPI BSX CA12 CACNA1I CACNA2D4 CAPN7 CBLC CCAR1 CCBE1 CCDC141 CCDC51 CCNK CD4 CDC42BPA CDC6 CDH15 CDK12 CDK5 CDK7 CDK9 CFTR CHD7 CHDH CHMP4A CITED1 CLCN2 CLEC12B CNGA1 CNR1 COL11A2 CPD CSNK1G3 CTCFL CUX1 DAGLA DBX2 DDX6 DNAJC2 DRAP1 DTX3L DUS2 E2F3 EDA EPB41L3 EPDR1 EPHA7 EPS8L1 ERAP2 ERFE FBP1 FBXL19 FGB FIGN FMO1 FOXD1 FOXD2 FSD1 GAB3 GABRA6 GALNT3 GCK GNAL GOLGA5 GSS GTF2B GUCY2C HBEGF HHAT IBTK INPP1 IQGAP2 ITPR2 JAK1 JUN KCNA10 KCNE3 KCNH6 KCNJ11 KCNK12 KCNK3 KCNQ5 KCTD13 KIF11 KLHL20 KPNA5 LRRC30 LSM14A LZIC MAP2K1 MED27 METTL25 MICAL3 MORC4 MRE11 MSTN MTHFD2 NGLY1 NHLRC3 NPY5R NRP1 OPRL1 OSBPL5 PDGFRA PLA2G4E PLCG2 PPIE PPME1 PPP1CA PPTC7 PSPN PTN PTP4A3 PTPA PTPN2 RAD51 RLBP1 RSPO4 RYR2 SCNN1G SECISBP2 SELL SFRP1 SLC1A1 SLC26A1 SLC26A11 SLC26A9 SLC28A1 SLC2A8 SLC36A3 SLC36A4 SLC4A2 SLC5A3 SLC6A15 SLC8B1 SMARCA5 SMPD4 SNX1 STAT1 TCAP TCL1A TDP1 TOM1L1 TOP2A TPI1 TRPC7 UHRF1 USP45 USP7 UVRAG VASH2 WDR48 YOD1 ZNF618
Column: 12864_2024_10508_MOESM4_ESM.xlsx-Sheet1-Unnamed_68

Genes (183): ACSL6 ADAMTS8 ADAP2 ADCY10 ADCY3 ADCY5 ADRB3 AGAP1 AGAP3 AK1 AK2 AK7 ALDH18A1 ANKIB1 APOBEC2 ARAF ARHGAP21 ARHGAP32 ARHGDIB ARHGEF7 ASB4 ATP13A5 ATP2B4 ATP2C1 ATP8B1 ATP9B AVIL BATF BAX BBS1 BCL2L10 BMPR1A BPIFA1 BTAF1 CA14 CACNA1S CACNB1 CAPN8 CBX4 CCDC141 CCDC170 CDC42 CDC42BPA CDC42BPG CDC45 CDH16 CDK13 CDK5RAP2 CDK6 CDK8 CDX4 CHMP4B CHP1 CIART CLCN3 CNGA2 COL28A1 COQ6 COX6A1 CPE CSNK2A2 CUX1 CUX2 DAGLB DDX60 DEDD2 DNAAF10 DNMT1 DTX3L DVL2 E2F3 E2F4 EDN1 ELN EPN2 EPO EPS8 EPS8L2 ERMP1 FASLG FGF1 FHL2 FIGLA FIGNL1 FMO3 FOXD2 FOXF1 FYN GABRB1 GALNT4 GAS2 GCKR GNAO1 GSTM3 GTF2H1 GUCY2D HACE1 IBTK INPP4A IQGAP1 JUN KAT2A KCNA1 KCNA2 KCNE4 KCNIP3 KCNJ1 KCNJ12 KCNK13 KCNK5 KCNS3 KIF12 KIF3B KLHL21 KPNB1 LPCAT1 LPL LRPPRC LRRC39 LSM14B METTL27 MID2 MISP MORF4L1 MPHOSPH8 MSH2 MTPAP NAV2 NIT2 NSMCE1 NTRK1 NTSR1 OPRM1 OSBPL7 PDGFRB PIN1 PLCB1 PML PPIF PPP1CB PPP1R16B PTEN PTN PTPN12 PTPRT PTPRZ1 RCC1 RTN4R RYR3 SAE1 SDS SECISBP2L SERPINA5 SH2B1 SLC1A2 SLC26A11 SLC26A3 SLC28A2 SLC32A1 SLC36A4 SLC38A1 SLC4A1 SLC4A9 SLC5A5 SLC6A2 SMARCAD1 SNX2 STAT5B TANK TCL1B TERF1 TMC1 TOP2B TPCN1 TRDN TRPM1 USP46 USP8 VAMP2 WNT11 XPNPEP1 ZC3H12A ZNF644
Column: 12864_2024_10508_MOESM4_ESM.xlsx-Sheet1-Unnamed_69

Genes (189): ACTC1 ADAMTS9 ADCK1 ADCY2 ADCY4 ADCY7 AEBP1 AGAP3 AGBL2 AK1 AK2 AK3 AKT3 ALPK1 APOH ARAF AREL1 ARHGAP22 ARHGAP42 ARHGEF10 ARHGEF9 ATF4 ATP1A1 ATP2C1 ATP2C2 ATP8B2 BATF2 BCAP31 BDKRB2 BLTP3A BMPR1B BPIFA2 BTAF1 BUD31 CA3 CACNA2D1 CACNB2 CAPN9 CCDC181 CCDC47 CCNT1 CCNT2 CDC37 CDC42BPG CDC5L CDC6 CDC7 CDH17 CDK5RAP2 CDK7 CDK9 CEBPA CHMP4C CHRNA1 CIC CLCN3 CLCN4 CLEC3B CNGA3 COL6A3 COMMD1 COX6A1 CPM CTNS CUX2 DACH1 DAPK1 DBR1 DHX15 DLX1 DNMT3A DZIP1 E2F4 E2F5 E4F1 EDN2 EMILIN1 EPS8L1 EREG ESYT2 FARP1 FGF1 FGG FGR FHL5 FOS FOXF1 FOXF2 GABRB2 GALNT5 GAS2 GAS2L1 GCDH GNAT3 GNPNAT1 GTF2I HACD1 HPS4 HSPA5 IDE INPP4B IQGAP1 ITPRIP KAT2B KCNA10 KCNA3 KCNE5 KCNH2 KCNJ11 KCNJ15 KCNK15 KCNK6 KCNV1 KIF13A KLF12 KLHL42 KNTC1 LANCL1 LPCAT2 LRRC40 LRRK2 LRTM1 LTBR LUC7L MAPKAP1 METTL2A MMS19 MSH3 MSH6 MYH1 NDNF NEK6 NSMCE2 NTRK2 NTSR2 OSBPL8 OXTR PADI1 PDCD10 PDZRN3 PEAK1 PIF1 PLCZ1 PPIH PPP1R35 PRPF8 PTP4A1 PTPN2 RABEP1 RACK1 RPAP2 RTN4RL1 RUVBL2 S1PR3 SASH1 SCN5A SDSL SERBP1 SERPINB9 SHC1 SLC1A3 SLC26A11 SLC26A3 SLC26A4 SLC28A3 SLC33A1 SLC38A1 SLC38A10 SLC4A8 SLC5A6 SLC6A20 SLC9A5 SMARCAL1 SNX4 TAF7 TDP2 TERF2IP TGFA TINAG TMC2 TPCN2 TRPM2 TSPO USP47 USP9X VPS18 XPNPEP2 ZFAND2B ZRANB1
Column: 12864_2024_10508_MOESM4_ESM.xlsx-Sheet1-Unnamed_70

Genes (188): ACTN1 ADAR ADCY1 ADCY3 ADCY5 ADCY8 AFM AGMAT AK1 AK2 AK3 AK4 ALDH18A1 ALPK2 APP AREL1 ARF3 ARHGAP23 ARHGAP44 ARHGEF10L ARRB1 ATF5 ATP1A2 ATP2C2 ATP4A ATP8B3 BAZ1A BDKRB2 BHLHA9 BMPR2 BPIFA3 BRCC3 CA4 CACNA2D2 CACNB4 CAMTA2 CAPNS1 CBX4 CCDC66 CCIN CCNT2 CDC6 CDC7 CDH18 CDH2 CDK1 CDK5RAP3 CDK8 CDKL1 CDX4 CEBPB CHD4 CHRNA10 CHUK CLCN4 CLCN5 CLOCK CLTC CNGB1 COL7A1 CPN1 CPOX CYP2E1 DACH1 DACH2 DAPK2 DCK DCLRE1A DHX32 DLX2 DNTTIP1 E2F5 E2F6 EED EFNA5 ELOC EPS8L2 ERFE EXOC1 FBN3 FBXO8 FGF12 FN1 FOXC1 FOXF2 FOXI1 FOXP3 GABRB3 GALNT7 GAS2L1 GAS2L2 GFER GOLT1A GPCPD1 GRAP HACD2 HAND2 HSPA8 IDE IGF1R INPP5A IPO11 ITPRIP KAT2B KAT5 KCNA2 KCNA4 KCNF1 KCNJ12 KCNJ16 KCNK2 KCNK9 KCNV2 KIF13B KLF8 KLHL9 KPNB1 KRIT1 LAPTM4B LBP LPGAT1 LRRIQ4 LTF MAP1LC3B MARK1 MBD2 METTL3 MSH6 MSL3 MTDH MYH11 MYO9A NELL1 NIM1K OGFRL1 OSBPL9 PADI2 PCSK6 PDZRN3 PELI1 PHB2 PKDCC PLEK2 PPIL2 PPP1R36 PTP4A2 PTPN6 PWP1 RABEP2 RAD50 ROS1 SDC1 SELP SEMA7A SERPINC1 SGPL1 SIRT6 SKP1 SLC1A6 SLC24A4 SLC26A3 SLC26A4 SLC26A5 SLC34A2 SLC35A1 SLC38A10 SLC38A11 SLC5A7 SLC6A1 SLC6A3 SLC9A8 SMC3 SMG6 SOCS5 SSU72 TCF21 TINAGL1 TMCO1 TOM1L1 TOP3A TRPA1 TRPM6 USP10 USP48 VCPIP1 VPS50 WDTC1 XPNPEP3
Column: 12864_2024_10508_MOESM4_ESM.xlsx-Sheet1-Unnamed_71

Genes (182): ACTN2 ADARB1 ADCY2 ADCY4 ADCY7 ADGRB1 AGAP1 AGBL5 AGMO AK2 AK3 AK4 AK5 ALPK1 ALPK3 APPL2 ARF4 ARHGAP24 ARHGAP5 ARHGEF11 ASAP1 ATF7 ATP2A1 ATP4A ATP6V0A1 ATP8B4 BAZ2A BDNF BPIFB1 BTC CA5A CACNA2D3 CACNG1 CARF CASP1 CCDC88C CCNF CCT6A CDH19 CDH5 CDIPT CDK10 CDK5R1 CDK5RAP2 CDK9 CDKL2 CEBPA CEBPD CHRNA5 CISD2 CLCN6 CNGB3 CNOT1 COG5 COX6A1 CPAMD8 CPO CRAT CREB3 CRIPTO DACH2 DAPK3 DBX1 DCLRE1B DCUN1D2 DHX35 DLX3 DNAJA4 DPPA2 E2F6 E2F7 EGF EIF4E EPC1 EPS8L3 EXOC7 FASLG FGD1 FGF13 FOXI1 FOXJ1 FOXO4 FRMD5 FUS GABRD GALNT8 GAS2L2 GAS2L3 GPHB5 GPRASP3 GUSB HACD3 HCLS1 HSPA9 INHBA INPP5B IPO5 KAT2B KAT6B KCNA3 KCNA5 KCNG1 KCNJ15 KCNJ2 KCNK3 KCNMA1 KEL KIF14 LAPTM5 LCK LDLR LEF1 LNX1 LRAT LRRC38 LRRK2 MAP1LC3C MECP2 METTL3 METTL4 MINDY1 MITD1 MTF2 MUS81 MYH14 MYO9B MYOCD NALF2 NELL2 NHERF2 NLK OPRK1 PADI3 PDGFA PELI1 PELI2 PITPNA PLCD1 PLEKHA4 PPIL3 PPP1R3A PRLHR PTK2 PTPA PTPN7 PWWP2A RAD51 RPA2 SDCBP2 SERPINC1 SH3PXD2A SHMT1 SLC1A7 SLC26A4 SLC26A5 SLC26A6 SLC35B3 SLC38A11 SLC38A2 SLC5A8 SLC6A11 SLC6A4 SLC8A1 SMC6 SND1 SPP1 SRC TARBP2 TBR1 TCF7L2 TIMM50 TMEM165 TNFAIP3 TREM2 TRPM2 TRPM7 TSN USP49 VPS54 YES1 YOD1 YWHAB
Column: 12864_2024_10508_MOESM4_ESM.xlsx-Sheet1-Unnamed_72

Genes (176): ACTR3 ADARB2 ADCY3 ADCY5 ADCY8 ADGRG1 AFG2A AGAP3 AGO2 AK3 AK4 AK5 AK6 ALPK2 AMHR2 AQP1 ARHGAP25 ARHGAP6 ARHGEF12 ARIH1 ASAP2 ATG13 ATP2A3 ATP6V0A1 ATP6V0A2 ATP9B BAZ2B BEX1 BHLHE22 BPIFB2 BTK CA6 CACNA2D4 CACNG2 CASP10 CASZ1 CCIN CCT6B CD226 CDH2 CDK1 CDK12 CDK5R2 CDK9 CDKL1 CDKL3 CDKN2B CEBPB CEBPG CHRNA6 CITED1 CLCN7 CNOT9 CNR1 CPXM1 CPXM2 CRB2 CREB1 CRYL1 CTNS DBX2 DCLK1 DCLRE1C DCUN1D3 DHX36 DLX4 DNAJB1 DPPA4 E2F7 E4F1 EHMT2 ELOC EPGN EPS8 ERMN F10 FGD2 FGF1 FGF14 FOXJ1 FOXJ3 FOXP1 GABRE GALNT9 GAS2L3 GATAD2A GLDN GMNN GPRASP2 GRIA1 HACL1 HDAC1 HK1 IFIH1 INPP5D INSR IPO8 KAT8 KCNA4 KCNA6 KCNG2 KCNJ16 KCNJ3 KCNK5 KCNMB1 KIF16B LAMTOR3 LAP3 LDLRAD3 LNX2 LRRC3C LTF MAPKAP1 MBOAT1 MC1R MDP1 METTL14 METTL5 MREG MYH15 MYSM1 N4BP2 NCKAP1L NME1 NOD2 OPRL1 OTUB1 PADI4 PDGFRA PELI2 PELI3 PIN1 PITPNB PLEKHA5 PPIL4 PPP1R3B PROKR1 PTPDC1 PTPRH PYGO1 RAB35 RECQL5 ROR2 SERPINE2 SH3RF2 SIAH1 SIRT1 SLC19A1 SLC23A1 SLC26A5 SLC26A6 SLC26A7 SLC35B4 SLC38A2 SLC38A4 SLC5A9 SLC6A12 SLC6A5 SLC8A2 SPO11 SRC TCF7 TGFA TGFB1I1 TMEM37 TOX4 TRAF6 TRPM8 UCHL1 USP50 VTI1B WDR48 WNT11 YWHAZ ZC3H12A ZMYND15
Column: 12864_2024_10508_MOESM4_ESM.xlsx-Sheet1-Unnamed_73

Genes (179): ABCB8 ACVR1 ADAT1 ADCY4 ADCY7 ADH4 ADIPOQ AFG2B AGBL2 AGRN AK4 AK5 AK6 AK7 ALPK3 APAF1 AQP5 ARHGAP26 ARHGAP8 ARHGEF16 ART1 ATG14 ATP2B1 ATP6V0A2 ATP6V0A4 BAIAP3 BBX BCAR3 BCL10 BEX3 BHLHE40 BLM BPIFB3 BTAF1 BTRC CA7 CACNB1 CACNG3 CASP14 CBFA2T2 CCR5 CCT8 CD4 CDH20 CDK10 CDK13 CDKL2 CDKL4 CDKN1A CDKN2C CDX4 CEBPD CENPC CHRNA7 CLCNKA CLN6 CNTLN CPZ CREB3L1 CRIM1 CRYZ CTSH CYBRD1 DDHD2 DEDD2 DHX37 DHX9 DMBX1 DRC4 DSTYK E2F4 E4F1 EBF1 ELOB ENO1 EPHA7 ESPNL F3 FAF2 FBXO42 FGD3 FGF12 FGF16 FKBP5 FOXJ3 FOXN1 FOXP3 GABRG1 GALNTL6 GNB1 GRIA2 GRK2 HADHA HCFC1 HDAC2 HEMK2 HK2 IBSP IGHMBP2 INPP5F IPO5 IPO9 KCNA5 KCNAB1 KCNG3 KCNJ2 KCNJ4 KCNK6 KCNMB2 KIF18A LCLAT1 LDLRAP1 LMLN MAP2K2 MBOAT2 MC4R METTL3 METTL6 MGST2 MICAL3 MINPP1 MTHFR MTM1 MYH2 NALF2 NANOG NCOA1 NF1 NRP1 NT5C1A OPRM1 OTUD7B PADI6 PDGFRB PELI3 PITPNM1 PJA1 PKD2 PLEKHA8 PPP1R3C PPWD1 PROKR2 PTPMT1 PTPN6 RAD18 RAG2 RFC2 ROS1 SFRP1 SHOC2 SIRT1 SLC23A2 SLC26A6 SLC26A7 SLC26A8 SLC2A13 SLC35D2 SLC38A4 SLC38A5 SLC6A1 SLC6A13 SLC6A6 SLC8A3 SPTLC1 SRCAP SYK TGFB2 THRAP3 TIMM50 TPCN1 TRPV1 UCHL3 USP51 VAV2 XPC ZNF202 ZNF483 ZNF692 ZRANB1
Column: 12864_2024_10508_MOESM4_ESM.xlsx-Sheet1-Unnamed_74

Genes (177): ACTN3 ACVR1C ADAT2 ADCY5 ADCY8 ADK AGMAT AGTPBP1 AK5 AK6 AK7 AK8 AKAP8 AMHR2 ARAF ARHGAP27 ARHGAP9 ARHGEF17 ARID3A ART3 ASIC3 ATG16L1 ATP2B2 ATP6V0A4 ATP6V0D2 BCL11A BCR BEX5 BHLHE41 BPIFB4 BRCC3 BTAF1 CA8 CAB39 CACNB2 CACNG4 CASP2 CBFA2T3 CCNT1 CCSER2 CD40LG CDC42 CDH22 CDK12 CDK14 CDK5RAP2 CDKL3 CDKL5 CEBPA CEBPG CHD2 CHRNA9 CLIC4 CNOT9 CNTROB CPAP CPLX3 CREB3L2 CREBBP CRYZL1 CSN2 CTSZ DCK DDX1 DGKQ DHX40 DLX1 DMRT1 DYRK1A EBF1 EBF2 EP300 EPO EVL FBXO7 FBXW7 FCHSD2 FGD5 FGF13 FGF18 FOXN1 FOXO1 GABARAPL1 GABRA1 GABRG2 GATA1 GBA1 GIT1 GMEB1 GNB2 GRIA3 GRK3 HAL HDAC1 HDAC3 IGF2R IGSF9 INO80 INPP5K IQGAP1 ITGA2 KCNA6 KCNAB2 KCNG4 KCNJ3 KCNJ5 KCNK9 KCNMB3 KIF18B LEPR LNPEP LRPPRC MAFK MAP2K6 MCAT MDM2 METTL8 MEX3D MICALL1 MMACHC MTM1 MTO1 MYH7 MYO10 NAP1L1 NAV2 NCOA2 NPRL3 NRP2 NT5C3A OXTR PGLYRP2 PIAS1 PITPNM2 PLEKHF1 PPIL2 PPP1R3E PTGES PTH2R PTPN1 RAD23B RFC3 RPS6KA5 SAMSN1 SCN2B SCN5A SKAP1 SLC24A1 SLC26A7 SLC26A8 SLC26A9 SLC36A1 SLC38A5 SLC38A6 SLC41A1 SLC6A11 SLC6A2 SLC6A8 SLIT1 SNF8 SPA17 SPTLC2 SRI SRP54 SUB1 SYT5 TGFB3 TGFBI TPCN2 TRIM24 TRPV2 UCHL5 USP15 USP53 VEGFC ZACN ZRANB3
Column: 12864_2024_10508_MOESM4_ESM.xlsx-Sheet1-Unnamed_75

Genes (174): ACTN4 ACVR2A ADCY3 ADCY7 ADH4 AFG1L AGMO AICDA AK6 AK7 AK8 AKT3 ANKRA2 ANXA6 ARHGAP28 ARHGDIB ARHGEF18 ARID5A ART4 ASCC3 ATG3 ATP2B3 ATP6V0D2 ATP6V0E1 BCL11B BLK BLM CA9 CAB39L CACNB4 CACNG5 CASP3 CC2D1B CCNT2 CCT6A CD81 CDH3 CDK13 CDK15 CDK5RAP2 CDK5RAP3 CDKL4 CEBPB CENPC CEP250 CFTR CHD7 CHEK1 CHRM4 CHRNA2 CHRNB3 CLIC5 COPS5 CORO1A CRADD CREB3L3 CRYZ CSTB CTBP2 DHX58 DICER1 DLX2 DMRT2 DPP3 DRC11 DYRK1B EBF2 EBF3 EED EPAS1 ERCC1 EREG EXOC3L1 EZR FEM1A FERMT2 FGD6 FGF14 FGF19 FOXO1 FOXO3 GABRA2 GABRG3 GAS2L1 GAS6 GBA2 GGA2 GJB6 GNB4 GRIA4 HAND1 HDAC3 HDAC5 HDC HOMER1 HSF1 IQGAP2 ITGA1 ITM2A KCNAB1 KCNB1 KCNH1 KCNJ4 KCNJ6 KCNMA1 KCNMB4 KIF19 KLRF1 LHPP LNPEP LRP6 LTBR MAP3K13 METTL8 METTL9 MFHAS1 MICALL2 MLX MRPL13 MSTN MTMR1 MYH9 MYO1E NAP1L4 NCOA3 NEIL1 NOS3 NRP1 NUAK2 PCSK6 PHKA1 PIAS2 PLEKHA8 PPP1R3F PRKN PTGES2 PTPN11 QRFPR RACGAP1 RFC4 RNF169 SEC61B SFN SLC24A2 SLC26A8 SLC26A9 SLC28A1 SLC33A2 SLC36A2 SLC38A6 SLC38A8 SLC41A3 SLC6A12 SLC6A3 SLC9A1 SLIT2 SNAP25 SNTG1 SPATA17 SPTLC3 SRC SRP68 THAP5 THBS1 TIMP1 TOP2A TRIM68 TRPA1 TRPV3 TULP1 UFSP2 USP18 USP54 VEGFD
Column: 12864_2024_10508_MOESM4_ESM.xlsx-Sheet1-Unnamed_76

Genes (178): ACVR2B ADCY8 ADIPOQ ADPRH AGAP1 AGO2 AIF1L AK7 AK8 AKT3 ALDH18A1 APAF1 ARHGAP29 ARHGEF10 ARHGEF19 ARNT ASB1 ASNS ATP1B1 ATP2A2 ATP2B4 ATP6V0E1 ATP6V1A BCL2 BLOC1S6 BMP10 BPIFB6 CACNG1 CAD CADM4 CALHM3 CASP8 CAV1 CCAR1 CCDC88C CCT6A CCT6B CD8A CDH4 CDK14 CDK16 CDK5R1 CDK9 CDKL5 CEBPD CENPE CEP68 CHD1 CHD2 CHD4 CHRNA2 CHRNA3 CHRNE CHUK CIART CLIC6 CNGA4 CPOX CREB5 CRIM1 CXXC1 CYB561 CYTH1 DHX8 DIS3L DLX3 DMRT3 DPP9 DRC11L DYRK2 EBF3 EBF4 EGFR ERCC4 ERFE FEM1B FERMT1 FES FGF16 FGF20 FNIP1 FOXO3 FOXO4 GABRA3 GABRP GATA2 GBE1 GLI1 GNB5 GPRC5B GRIK2 HDAC4 HEMK2 HES1 HMGCLL1 HOMER2 HSP90AB1 IQGAP3 ITGA11 ITM2B JCHAIN KCNAB2 KCNB2 KCNH2 KCNJ5 KCNJ8 KCNMB1 KCNN2 KIF1B KRT1 LONRF1 LRP8 LRRCC1 LTF MAP1LC3B MBIP MED1 MFN2 MGMT MINDY1 MLPH MLXIPL MRPS11 MSL3 MTMR10 MVB12A MYL4 MYO1G NAPG NASP NCOA4 NEIL2 NUDT16 OCRL PDCD5 PIAS4 PIGL PLSCR4 PPP1R3G PRLHR PRPF19 PTGIS PTPN13 RAMP1 RFC5 RLBP1 SH3BP2 SLC10A6 SLC24A3 SLC26A9 SLC28A2 SLC36A3 SLC37A1 SLC38A8 SLC38A9 SLC4A10 SLC6A13 SLC6A4 SLIT3 SMARCA4 SMG5 SNX17 SPHK1 SRP72 SRPX2 STRA6 STYK1 THBS4 TIMP1 TOP2B TRIP4 TRPC1 TRPV4 TXNRD2 USP10 USP21 USP7 VEGFA
Column: 12864_2024_10508_MOESM4_ESM.xlsx-Sheet1-Unnamed_77

Genes (173): ACVRL1 ADH4 ADK ADPRM AGAP3 AGRN AIFM3 AK8 AKT3 ALDH18A1 ALPK1 ARAF ARHGAP30 ARHGEF10L ARHGEF2 ASB12 ASL ASS1 ATP2B4 ATP2C1 ATP6V1A ATP6V1B1 BCL6 BMP15 BMP6 BPIFC CACNG2 CALB1 CATSPER1 CBLC CCDC124 CCNB1 CCT6B CCT8 CD5L CD9 CDC42EP2 CDH5 CDK15 CDK18 CDK5R2 CDKN2B CEBPG CENPF CHD1L CHD7 CHEK1 CHRNA3 CHRNB2 CIB1 CIC CIRSR CIT CNGA1 CPQ CREBRF CRX CXXC4 CYBRD1 CYTH4 DHX9 DIS3L2 DLX4 DMRTA1 DYRK3 EBF4 EGR1 ENPEP ESR1 FASLG FERMT2 FGD2 FGF18 FGF23 FMR1 FOXO4 FOXR1 GABRA4 GABRQ GAPVD1 GATA3 GCNT1 GOSR1 GRIK3 HAUS8 HDAC7 HES6 HOGA1 HOMER3 HSPA1L ITGA2 ITM2C KATNA1 KCNB1 KCNC1 KCNH3 KCNIP2 KCNJ6 KCNJ9 KCNMB2 KCNN3 KCTD13 KIF1C LGALS1 LONP1 LONRF2 LRRK2 LVRN MALT1 MAP1LC3C MAP2K1 MED6 MID1 MLST8 MRM3 MSC MSI1 MTMR12 MYCBP2 MYO10 NAA11 NAV2 NCAPD3 NCF1 NCOA6 NEIL3 NUDT19 OPHN1 OTUB1 PGLYRP2 PJA1 PLSCR5 PM20D1 PPP1R9B PROKR1 PTPA PTPN14 PTPN2 RABGEF1 RAMP2 RS1 RUVBL1 SHC1 SLC13A5 SLC24A4 SLC28A3 SLC36A4 SLC37A2 SLC38A9 SLC39A14 SLC3A2 SLC4A5 SLC6A14 SLC6A6 SMOC1 SMTNL2 SPIN1 SPTAN1 SPTBN5 STRAP SYK TAT TGFB3 TIMP2 TLN1 TRPC3 TSPOAP1 TTF2 USP11 USP22 USP8 VDR VEGFC
Column: 12864_2024_10508_MOESM4_ESM.xlsx-Sheet1-Unnamed_78

Genes (178): ADA ADK ADTRP AFG1L AGPS AGTPBP1 AIFM1 AIRE AKT3 ALDH18A1 ALDH1A3 ALPK2 ARF3 ARHGAP31 ARHGEF11 ARHGEF25 ASB2 ASPA ATAD2 ATP2C2 ATP6V0A1 ATP6V1B1 ATP6V1B2 BCOR BMP2 BMPR1A BTK CACNA1G CACNG3 CALML4 CATSPER2 CCDC62 CCDC88A CCNK CCT8 CD93 CDC42 CDH6 CDK16 CDK19 CDKN1A CDKN2C CENPC CFAP44 CHD2 CHKA CHM CHRNB2 CIART CKS2 CLK1 CLOCK CNGA2 CNGA4 CPAP CREB3L3 CREBZF CTNNB1 CXXC5 CYP11A1 DENND1A DICER1 DMBX1 DMRTA2 DNA2 DYRK4 EGR1 EGR3 EP300 ETS1 FGF1 FGF19 FGF3 FHDC1 FLNA FOXR1 FRMD4A FRMPD2 GABPA GABRA6 GABRR1 GATA4 GBF1 GCNT3 GOSR2 GRIK4 HDAC10 HDAC6 HDGF HEY1 HSD17B4 HSPA6 HSPA8 ITGA4 KATNAL1 KCNB2 KCNC2 KCNH5 KCNJ10 KCNJ8 KCNK1 KCNMB3 KCNN4 KDELR2 KIF20A KIF3B LGALS12 LONRF3 LPIN1 LTF MAML1 MAP2K2 MAP3K12 MC1R MEIOB MINDY1 MNAT1 MSI2 MSX1 MTFMT MTMR14 MUL1 MYO16 MYO1C NAA20 NCAPG2 NCF4 NCOA7 NDNF NME1 NUDT5 OTUD7B PER3 PLA2G2D PLCB1 PLTP PPIL2 PPP3CB PROKR2 PTPN18 PUS3 RAD18 RAD23A RAMP3 RUBCN SETX SHF SIRT1 SLC16A3 SLC24A5 SLC2A13 SLC37A4 SLC38A1 SLC39A8 SLC3A2 SLC43A1 SLC4A7 SLC6A15 SNAP23 SOD1 SOST SPIN3 SRC TACO1 TCN1 TEC TGFBR1 TNFAIP3 TNN TRPC4 TRPV1 TTYH2 UPF1 USP12 USP33 USP9X VEGFD WBP2
Column: 12864_2024_10508_MOESM4_ESM.xlsx-Sheet1-Unnamed_79

Paper: PMC11167949 (part 5 of 24)
